Paper: PMC13528942
Source: Rummagene, which extracts columns of genes from supplementary tables. Genes are given as human symbols even where the study used another organism, and not in the table's order.

Column: jci-136-198696-s044.pdf-0-CCT3
Genes (19): CCT6A, CTNNA2, CYFIP2, DAG1, DIAPH1, FLNA, FRMD5, HAX1, KPTN, MACF1, MTOR, NCKAP1, OCRL, PAK1, PAK2, PAK3, PHACTR1, PI4K2A, RAC1

Column: jci-136-198696-s044.pdf-1-Gene
Genes (5): ACTB, ACTG1, APC2, CAPZA2, CCDC88A

Column: jci-136-198696-s046.xlsx-ST1_Comprehensive_gene_list-Supplemental_Table_1_A_compresentative_List_of_epilepsy_associated_genes_and_their_function_annotations; jci-136-198696-s046.xlsx-ST1_Comprehensive_gene_list-Unnamed_1
Genes (1034): AARS1, AARS2, ABAT, ABCA2, ABCC9, ABHD16A, ACBD6, ACOX1, ACTB, ACTG1, ACTL6B, ACY1, ADAM22, ADAR, ADARB1, ADAT3, ADCY5, ADGRG1, ADGRL1, ADNP, ADPRS, ADSL, AFDN, AFF3, AFG2A, AFG2B, AFG3L2, AGA, AGMO, AGO1, AHDC1, AIMP1, AKT1, AKT3, ALDH3A2, ALDH5A1, ALDH7A1, ALG1, ALG11, ALG12, ALG13, ALG14, ALG2, ALG3, ALG6, ALG8, ALG9, ALKBH8, ALPL, AMACR, AMPD2, AMT, ANK2, ANK3, ANKRD11, ANKRD17, ANO4, AP1G1, AP2M1, AP3B2, AP3D1, AP4B1, AP4M1, APC2, ARF1, ARF3, ARFGEF1, ARFGEF2, ARG1, ARHGAP4, ARHGEF9, ARID1A, ARID1B, ARSA, ARV1, ARX, ASAH1, ASH1L, ASNS, ASPA, ASPM, ASTN1, ASXL2, ASXL3, ATAD1, ATN1, ATP13A2, ATP1A1, ATP1A2, ATP1A3, ATP2B1, ATP2B2, ATP5F1A, ATP5F1E, ATP5MC3, ATP5PO, ATP6AP2, ATP6V0A1, ATP6V0A2, ATP6V0C, ATP6V1A, ATP6V1B2, ATP7A, ATRX, AUTS2, B3GALNT2, B4GAT1, BAP1, BAZ2B, BCAS3, BCKDHA, BCKDHB, BCKDK, BCL11A, BCS1L, BICD2, BLTP1, BOLA3, BPTF, BRAF, BRAT1, BSCL2, BSN, BTD, C12orf57, C19orf12, C2orf69, CACNA1A, CACNA1B, CACNA1C, CACNA1D, CACNA1E, CACNA1G, CACNA1I, CACNA2D1, CACNA2D2, CAD, CAMK2A, CAMK2B, CAMSAP1, CAMTA1, CAPRIN1, CAPZA2, CARS2, CASK, CASP2, CC2D2A, CCDC186, CCDC22, CCDC88A, CCDC88C, CCM2, CCND2, CCT3, CCT6A, CCT8, CDC42BPB, CDK13, CDK19, CDK5, CDKL5, CELF2, CENPF, CEP85L, CERS1, CERT1, CHD1, CHD2, CHD3, CHD4, CHD5, CHKA, CHRNA2, CHRNA4, CHRNB2, CIC, CLCN3, CLCN4, CLCN6, CLDN5, CLN3, CLN5, CLN6, CLN8, CLPB, CLTC, CNKSR2, CNNM2, CNOT9, CNPY3, CNTNAP1, CNTNAP2, COG4, COG6, COG7, COG8, COL18A1, COL3A1, COL4A1, COL4A2, COQ2, COQ4, COQ6, COQ8A, COQ9, COX10, COX15, CP, CPLX1, CPSF3, CPT2, CRADD, CREBBP, CRELD1, CRPPA, CSF1R, CSNK1E, CSNK2A1, CSNK2B, CSTA, CSTB, CTNNA2, CTSD, CTSF, CTU2, CUL3, CUL4B, CUX2, CWF19L1, CYFIP2, CYP27A1, D2HGDH, DAG1, DBT, DCHS1, DCX, DDC, DDX39B, DDX3X, DDX53, DEAF1, DEGS1, DENND5A, DENND5B, DEPDC5, DHCR24, DHDDS, DHFR, DHPS, DHX16, DHX30, DHX9, DIAPH1, DLG4, DLL1, DMRTA2, DMXL2, DNAH14, DNAJC5, DNAJC6, DNM1, DNM1L, DNMT3A, DOCK7, DOHH, DOLK, DPAGT1, DPM1, DPM2, DPM3, DPYD, DROSHA, DYNC1H1, DYNC2H1, DYRK1A, EARS2, ECHS1, ECM1, EED, EEF1A2, EEF1B2, EFTUD2, EHMT1, EIF2AK2, EIF2B1, EIF2B2, EIF2B3, EIF2B4, EIF2B5, EIF2S3, EIF3F, EIF4A2, ELOVL4, EMC1, EMC10, EML1, EOMES, EP400, EPB41L3, EPG5, EPM2A, ERMARD, ESAM, ETHE1, EXOC7, EXOSC3, EXT2, FA2H, FAM177A1, FAR1, FARS2, FASTKD2, FBXL4, FBXO11, FBXO28, FBXW7, FCSK, FDFT1, FGF12, FGF13, FGFR3, FH, FIG4, FKRP, FKTN, FLNA, FLVCR1, FOLR1, FOXG1, FOXP1, FOXRED1, FRA10AC1, FRMD5, FRRS1L, FUCA1, FUT8, FZR1, GABBR2, GABRA1, GABRA2, GABRA3, GABRA4, GABRA5, GABRB1, GABRB2, GABRB3, GABRD, GABRG2, GAD1, GALC, GALNT2, GAMT, GATAD2B, GATM, GBA1, GCDH, GCH1, GCSH, GFAP, GFM1, GLB1, GLDC, GLI3, GLS, GLUD1, GLUL, GLYCTK, GM2A, GMPPA, GMPPB, GNAI1, GNAO1, GNB1, GNB5, GOSR2, GOT2, GPAA1, GPHN, GPSM2, GPT2, GRIA1, GRIA2, GRIA3, GRIA4, GRIK2, GRIN1, GRIN2A, GRIN2B, GRIN2D, GRM7, GRN, GSS, GTF3C3, GTPBP2, GTPBP3, H3-3A, H3-3B, HACE1, HAX1, HCCS, HCFC1, HCN1, HCN2, HDAC3, HDAC8, HECTD1, HECW2, HEPACAM, HERC2, HEXA, HEXB, HID1, HIVEP2, HK1, HLCS, HMGCL, HNRNPH1, HNRNPH2, HNRNPK, HNRNPR, HNRNPU, HOXA1, HPDL, HPRT1, HRAS, HSD17B4, HSPD1, HTRA2, HTT, IARS2, IBA57, IDH2, IER3IP1, IFIH1, IKBKG, INTS11, INTS8, IQSEC2, IRF2BPL, ISCA1, ITGB4, ITPA, JARID2, JMJD1C, KANSL1, KARS1, KAT5, KAT6A, KAT8, KATNB1, KCNA1, KCNA2, KCNA3, KCNA6, KCNB1, KCNB2, KCNC1, KCNC2, KCND1, KCND2, KCND3, KCNH1, KCNH5, KCNH7, KCNJ10, KCNJ11, KCNK4, KCNMA1, KCNN2, KCNQ2, KCNQ3, KCNQ5, KCNT1, KCNT2, KCTD3, KCTD7, KDM2B, KDM4B, KDM5A, KDM5C, KDM6A, KICS2, KIF1A, KIF2A, KIF5A, KIF5B, KIF5C, KIFBP, KLHL20, KMT2A, KMT2B, KMT2C, KMT2D, KMT2E, KMT5B, KPTN, KRIT1, L2HGDH, LAMA2, LAMC3, LARGE1, LARS1, LGI1, LIAS, LIG3, LIPT2, LMBRD2, LMNB2, LMX1B, LNPK, LRBA, LRPPRC, LRRC7, LSS, LYST, MACF1, MADD, MAF, MANBA, MAP1B, MAP2K1, MAP2K2, MARCHF6, MARK2, MAST1, MAST3, MAST4, MBD5, MBOAT7, MCM3AP, MCPH1, MDH1, MDH2, MECP2, MED11, MED12, MED13L, MED17, MED23, MED27, MEF2C, MFF, MFSD8, MINPP1, MLC1, MMACHC, MMADHC, MOCS1, MOCS2, MOGS, MPDU1, MSL2, MT-ATP6, MT-ND3, MTHFR, MTHFS, MTOR, MTR, MYCBP2, MYT1L, NAA10, NAA15, NACC1, NAGLU, NALCN, NAPB, NARS1, NARS2, NAXE, NBEA, NCDN, NCKAP1, NDE1, NDP, NDST1, NDUFA1, NDUFA10, NDUFA11, NDUFA13, NDUFA2, NDUFA6, NDUFAF2, NDUFAF3, NDUFAF4, NDUFAF5, NDUFS1, NDUFS2, NDUFS4, NDUFS6, NDUFS7, NDUFS8, NDUFV1, NECAP1, NEDD4L, NEU1, NEUROD2, NEXMIF, NF1, NGLY1, NHLRC1, NHLRC2, NOVA2, NPC1, NPC2, NPRL2, NPRL3, NR2F1, NR4A2, NRAS, NRROS, NRXN1, NSD1, NSDHL, NSF, NSRP1, NTRK2, NUBPL, NUP214, NUS1, OCLN, OCRL, OFD1, OGDHL, OPHN1, OSGEP, OTUD5, OTUD6B, OTX2, OXR1, P4HTM, PACS1, PACS2, PAFAH1B1, PAH, PAK1, PAK2, PAK3, PANK2, PARP6, PARS2, PAX6, PCCA, PCCB, PCDH12, PCDH19, PCDHGC4, PCLO, PCYT2, PDCD10, PDE2A, PDHA1, PDHX, PDSS2, PET100, PEX1, PEX10, PEX12, PEX13, PEX19, PEX2, PEX26, PEX3, PEX5, PEX6, PEX7, PGAP2, PGAP3, PGK1, PHACTR1, PHF21A, PHF6, PHGDH, PI4K2A, PIDD1, PIGA, PIGB, PIGC, PIGF, PIGG, PIGH, PIGK, PIGL, PIGM, PIGN, PIGO, PIGP, PIGQ, PIGS, PIGT, PIGU, PIGV, PIGW, PIK3C2B, PIK3CA, PIK3R2, PINK1, PIP5K1C, PLA2G6, PLAA, PLCB1, PLK1, PLP1, PLPBP, PLXNA1, PLXNC1, PMM2, PMPCB, PNKP, PNPLA8, PNPO, PNPT1, POGZ, POLG, POLG2, POLR1A, POLR3B, POMGNT1, POMGNT2, POMK, POMT1, POMT2, POU3F3, PPFIA3, PPFIBP1, PPIL1, PPP2CA, PPP2R1A, PPP2R5C, PPP2R5D, PPP3CA, PPT1, PRDM8, PRIMA1, PRMT7, PRNP, PRODH, PRPF8, PRRT2, PRUNE1, PSAP, PSAT1, PSPH, PTBP1, PTCH1, PTEN, PTF1A, PTPMT1, PTPN23, PTS, PUF60, PUM1, PURA, PUS3, QARS1, QDPR, RAB11A, RAB11B, RAB18, RAB39B, RAB3GAP1, RAB3GAP2, RAB5C, RABGAP1, RAC3, RAI1, RALA, RALGAPA1, RANBP2, RAPGEF2, RARS2, RBL2, RELN, RERE, RFT1, RFX3, RHOBTB2, RMND1, RNASEH2A, RNASEH2B, RNASEH2C, RNASET2, RNF113A, RNF13, ROGDI, RORA, RORB, RPH3A, RPIA, RPS6KA3, RRM2B, RTN4IP1, RTTN, RUSC2, RXYLT1, RYR3, SACS, SAMD12, SAMHD1, SATB1, SATB2, SCAF4, SCAMP5, SCARB2, SCN10A, SCN1A, SCN1B, SCN2A, SCN3A, SCN8A, SCO1, SCO2, SDHA, SEMA6B, SEPSECS, SERAC1, SERPINI1, SETBP1, SETD1A, SETD1B, SETD5, SGSH, SHANK3, SHH, SIK1, SIX3, SLC12A5, SLC13A5, SLC16A2, SLC19A3, SLC1A2, SLC1A4, SLC22A5, SLC25A1, SLC25A12, SLC25A22, SLC2A1, SLC32A1, SLC35A1, SLC35A2, SLC35A3, SLC38A3, SLC39A8, SLC45A1, SLC46A1, SLC4A10, SLC5A6, SLC6A1, SLC6A8, SLC7A6OS, SLC9A6, SMARCA2, SMARCA4, SMARCB1, SMARCC2, SMARCE1, SMC1A, SMS, SNAP25, SNAP29, SNF8, SNIP1, SNX27, SON, SOX11, SOX2, SP9, SPOUT1, SPR, SPTAN1, SPTBN1, SPTBN4, SRCAP, ST3GAL3, ST3GAL5, STAG1, STAMBP, STARD7, STEEP1, STRADA, STX1A, STX1B, STXBP1, SUCLA2, SUCLG1, SUMF1, SUOX, SURF1, SYN1, SYNE1, SYNGAP1, SYNJ1, SYT1, SZT2, TAF1C, TAF8, TANC2, TANGO2, TAOK1, TARS2, TBC1D20, TBC1D24, TBC1D2B, TBC1D7, TBCD, TBCK, TBL1XR1, TBX19, TCEAL1, TCF4, TCP1, TDP2, TELO2, TET3, TFE3, TGIF1, THG1L, THOC2, TIAM1, TIMM50, TK2, TLK2, TMEM106B, TMEM222, TMEM63B, TMEM70, TMTC3, TMX2, TNK2, TNPO2, TNRC6A, TPK1, TPP1, TRA2B, TRAF7, TRAK1, TRAPPC10, TRAPPC11, TRAPPC12, TRAPPC4, TRAPPC6B, TREM2, TREX1, TRIM8, TRIO, TRIP12, TRIT1, TRMT1, TRMT10A, TRPM3, TRPM6, TRRAP, TSC1, TSC2, TSEN15, TSEN2, TSEN34, TSEN54, TSFM, TSPYL1, TTC5, TUBA1A, TUBA8, TUBB, TUBB2A, TUBB2B, TUBB3, TUBB4A, TUBG1, TUBGCP2, TUBGCP6, TWNK, U2AF2, UBA5, UBAP2L, UBE2A, UBE3A, UBR5, UBR7, UBTF, UFC1, UFM1, UFSP2, UGDH, UGGT1, UGP2, UMPS, UNC13A, UNC79, UNC80, UPF3B, USP18, USP9X, VAMP2, VARS1, VARS2, VLDLR, VPS11, VPS13A, VPS13D, VPS4A, WAC, WARS2, WASF1, WASHC4, WDFY3, WDR26, WDR37, WDR45, WDR45B, WDR5, WDR62, WDR73, WNK3, WWOX, XPR1, YEATS2, YIF1B, YIPF5, YWHAE, YWHAG, ZBTB18, ZC4H2, ZDHHC9, ZEB2, ZIC2, ZMIZ1, ZMYND11, ZMYND8, ZNF142, ZNF148, ZNF335, ZNF526, ZNHIT3, ZSWIM6

Column: jci-136-198696-s046.xlsx-ST1_Comprehensive_gene_list-Unnamed_2
Genes (269): AARS1, ABCA2, ACTL6B, ADAM22, ADARB1, ADGRV1, ADPRS, AFG2A, AGO1, ALDH7A1, ALG13, ALG14, AP2M1, AP3B2, ARFGEF1, ARHGEF9, ARV1, ARX, ASAH1, ATN1, ATP1A1, ATP1A2, ATP1A3, ATP6V0A1, ATP6V0C, ATP6V1A, BRAT1, CACNA1A, CACNA1B, CACNA1C, CACNA1D, CACNA1E, CACNA1H, CACNA1I, CACNA2D1, CACNA2D2, CACNB4, CAD, CASR, CDK19, CDKL5, CELF2, CERS1, CHD2, CHKA, CHRNA2, CHRNA4, CHRNB2, CILK1, CLCN2, CLCN3, CLN8, CNNM2, CNPY3, CNTN2, CPA6, CPLX1, CPSF3, CSTB, CUL3, CUX2, CYFIP2, DALRD3, DEAF1, DENND5A, DEPDC5, DHDDS, DHPS, DHX16, DIAPH1, DLL1, DMXL2, DNM1, DOCK7, EEF1A2, EFHC1, EIF4A2, EMC10, EPM2A, ESAM, EXOC7, EXOC8, EXT2, FBXO28, FGF12, FGF13, FRRS1L, FZR1, GABBR2, GABRA1, GABRA2, GABRA3, GABRA5, GABRB1, GABRB2, GABRB3, GABRD, GABRG2, GAD1, GAL, GLS, GLUL, GNAO1, GOSR2, GOT2, GRIA4, GRIK2, GRIN1, GRIN2A, GRIN2B, GRIN2D, GRM7, GUF1, HACE1, HCN1, HCN2, HCN4, HECTD4, HECW2, HID1, HNRNPU, IER3IP1, IRF2BPL, ITPA, KCNA2, KCNB1, KCNC1, KCNC2, KCNH5, KCNK4, KCNMA1, KCNQ2, KCNQ3, KCNT1, KCNT2, KCTD7, LGI1, LIAS, LMNB2, LNPK, MARCHF6, MAST3, MDH1, MDH2, MED11, MED17, MED23, MTHFS, NACC1, NAPB, NARS1, NBEA, NCDN, NECAP1, NEUROD2, NHLRC1, NPRL2, NPRL3, NRROS, NSF, NSRP1, NTRK2, NUS1, OTUD6B, OTUD7A, OXR1, P4HTM, PACS2, PAK1, PARS2, PCDH19, PDE2A, PHACTR1, PHF21A, PI4K2A, PIGA, PIGB, PIGF, PIGG, PIGK, PIGN, PIGP, PIGQ, PIGS, PIGT, PIGU, PLCB1, PLPBP, PNKP, PPFIBP1, PPP3CA, PRDM8, PRICKLE1, PRMT7, PRRT2, PTPN23, PUM1, QARS1, RAPGEF2, RELN, RHOBTB2, RNF13, RORA, RORB, RTN4IP1, RTTN, SAMD12, SARS1, SCARB2, SCN1A, SCN1B, SCN2A, SCN3A, SCN8A, SEMA6B, SETD1A, SETD1B, SHQ1, SIK1, SLC12A5, SLC13A5, SLC1A2, SLC25A12, SLC25A22, SLC2A1, SLC31A1, SLC32A1, SLC35A3, SLC38A3, SLC6A1, SLC7A6OS, SMC1A, SNF8, SNIP1, SPTAN1, SRPX2, ST3GAL3, STARD7, STRADA, STX1B, STXBP1, SV2A, SYN1, SYNJ1, SZT2, TANC2, TBC1D24, TBC1D2B, TIAM1, TNRC6A, TRAK1, TRAPPC4, TRAPPC6B, TRPM3, TUBGCP2, UBA5, UFSP2, UGDH, UGP2, VARS1, VPS50, WARS2, WASF1, WDR4, WDR45B, WWOX, YEATS2, YIPF5, YWHAG

Column: jci-136-198696-s046.xlsx-ST1_Comprehensive_gene_list-Unnamed_4
Genes (716): AARS1, ABAT, ABCB1, ABCC2, ABCC8, ABCD1, ABL1, ACADS, ACKR4, ACTB, ACTG1, ACTL6B, ADA, ADAM22, ADAM23, ADAR, ADGRG1, ADGRV1, ADRA1D, ADSL, AFG2A, AFG3L2, AICDA, AIMP1, AIRE, AKT1, AKT3, ALDH3A2, ALDH4A1, ALDH5A1, ALDH7A1, ALG13, ALG3, ALG9, ALMS1, ALPL, ALPP, ANKRD11, ANO10, AP4B1, AP4E1, AP4M1, AP4S1, APOE, APP, AR, ARFGEF2, ARG1, ARHGEF9, ARID1B, ARV1, ARX, ASAH1, ASNS, ASPM, ASS1, ASXL3, ATN1, ATP1A1, ATP1A2, ATP1A3, ATP2A2, ATP6AP2, ATP6V0C, ATP6V1B2, ATP7A, ATR, ATRX, ATXN1, ATXN10, ATXN2, ATXN7, AUTS2, AVP, BCL2, BCL2A1, BDNF, BRAF, BRAT1, BRD2, BRWD3, BSCL2, BTD, C2, C3, C9orf72, CA1, CA2, CA3, CA4, CACNA1A, CACNA1C, CACNA1E, CACNA1G, CACNA1I, CACNA2D1, CACNA2D2, CALM1, CANX, CAPN3, CAPN8, CARS2, CASK, CASP3, CAV2, CBLC, CCDC88A, CCM2, CCND1, CD24, CD34, CD4, CD59, CD8A, CDKL5, CDKN2A, CDKN2B, CERS1, CFC1, CHD2, CHL1, CHP1, CHRFAM7A, CHRNA3, CHRNA4, CHRNA5, CHRNA6, CHRNA7, CHRNB2, CILK1, CLCN1, CLCN2, CLCN4, CLCN6, CLCN7, CLN3, CLN5, CLN6, CLN8, CLPB, CNKSR2, CNTN2, CNTNAP2, COL18A1, COL4A1, COL4A2, COL6A2, COQ8A, COX8A, CP, CREBBP, CRHR1, CRK, CS, CSF1R, CSF2, CSMD1, CSNK2B, CSTB, CTNNB1, CTSB, CTSD, CTSF, CUL3, CUX2, CYCS, CYFIP1, CYFIP2, CYP27A1, CYP2A6, CYP2C19, CYP2C9, CYP2D6, CYP3A4, CYP3A5, DAB1, DCX, DDX3X, DEAF1, DEPDC5, DES, DHDDS, DISP1, DLG3, DLG4, DMD, DNAJC5, DNM1, DNM1L, DOCK6, DOCK7, DYNC1H1, DYRK1A, ECM1, EEF1A2, EFHC2, EGFR, EHMT1, EIF2AK3, EIF2B4, EIF2B5, EIF2S3, ELN, ELP4, ENDOU, ENG, ENO2, EPC2, EPHX1, EPM2A, ERG, EXT1, EXT2, F5, FA2H, FARS2, FBN1, FBXO28, FCGR3A, FGF12, FGF21, FGFR1, FGFR2, FGFR3, FIG4, FKTN, FLNA, FMR1, FOLR1, FOSL1, FOXG1, FOXP1, FOXP2, FRRS1L, FZD4, GABARAP, GABBR1, GABBR2, GABRA1, GABRA2, GABRA5, GABRA6, GABRB1, GABRB2, GABRB3, GABRD, GABRG2, GABRG3, GAD1, GAD2, GAMT, GATM, GBA1, GCG, GCK, GCLC, GDAP1, GFAP, GFM1, GGA1, GH1, GJA1, GLB1, GLDC, GLI3, GLRA1, GLRB, GLUD1, GLUL, GMPPB, GNAO1, GNAQ, GNAS, GNB1, GNB2, GNB5, GNPAT, GOSR2, GPHA2, GPHN, GPT2, GREM1, GRIA1, GRIA2, GRIA3, GRIA4, GRIN1, GRIN2A, GRIN2B, GRIN2D, GRM7, GRN, GSTM1, GSTT1, HAX1, HCFC1, HCN1, HCN2, HCN4, HECW2, HEXA, HIP1, HLA-A, HLA-B, HNF1B, HNRNPC, HNRNPU, HRAS, HSD17B10, HSPB1, HUWE1, IDH1, IDH2, IDS, IER3IP1, IFNG, IGBP1, IGF1, IL10, IL1B, IL6, INS, INVS, IQSEC2, IRF2BPL, ITPA, KANSL1, KARS1, KCNA1, KCNA2, KCNAB1, KCNAB2, KCNB1, KCNC1, KCNC2, KCNC3, KCND2, KCND3, KCNE1, KCNE2, KCNH1, KCNH2, KCNH5, KCNIP4, KCNJ10, KCNJ11, KCNJ16, KCNJ6, KCNMA1, KCNMB1, KCNMB2, KCNMB3, KCNQ1, KCNQ2, KCNQ3, KCNQ4, KCNQ5, KCNT1, KCNT2, KCTD7, KDM5C, KIF11, KIF1A, KIF4A, KIF5A, KIF5C, KLF13, KLF4, KMT2D, KRAS, KRIT1, L1CAM, L2HGDH, LAMA2, LAMC3, LETM1, LGI1, LGI2, LGI3, LGI4, LIAS, LIN28A, LMNA, LMNB2, LRP5, MAOA, MAOB, MAP1B, MAP2, MAP2K7, MAPK1, MAPK3, MAPK8, MAPT, MARCHF6, MBD5, MBP, MC2R, MCPH1, MECP2, MED13L, MEF2C, MFN2, MFSD8, MGMT, MIB1, MLC1, MMACHC, MOGS, MPZ, MT-ATP6, MT-CO1, MT-CO2, MT-CYB, MT-ND1, MT-ND3, MT-ND4, MT-ND5, MT-ND6, MTHFR, MTOR, MYB, MYBL1, MYC, MYCN, MYH11, NAGLU, NALCN, NAPB, NARS2, NAV1, NBEA, NDP, NDUFV1, NECAP1, NEDD4L, NEFL, NEU1, NEXMIF, NF1, NF2, NGLY1, NHLRC1, NIPA1, NIPA2, NKX2-1, NLRP3, NOTCH3, NPC1, NPRL2, NPRL3, NPTX2, NPY4R, NR2F1, NR4A2, NRXN1, NSD1, NSD2, NSDHL, NSF, NT5C, NT5C3A, NTNG1, NTRK2, NUCLEOLIN, NUP62, NUS1, OCLN, OLIG2, OPA1, OPHN1, OPRM1, OTUD7A, PACS2, PAFAH1B1, PAH, PAK1, PAK3, PARP1, PARP6, PAX6, PCDH19, PDCD10, PDGFB, PDGFRA, PDGFRB, PDHA1, PDXP, PGAP2, PHF6, PHOX2B, PIGA, PIGL, PIGN, PIGO, PIGP, PIGQ, PIGT, PIGV, PIK3CA, PIK3R1, PIK3R2, PKD1, PLA2G6, PLCB1, PLP1, PLPBP, PLXNA2, PMM2, PMP22, PNKP, PNPO, POGZ, POLG, POLG2, POMC, POU5F1, PPP1CB, PPP2R5D, PPP3CA, PPT1, PRICKLE2, PRKCG, PRKD1, PRKN, PRNP, PRRT2, PRUNE1, PSEN1, PSEN2, PTEN, PTH, PTPA, PTPN11, PTPN4, PURA, QARS1, RAB39B, RAC1, RALA, RARS2, RBFOX1, RBFOX3, RELN, REN, RENBP, RFT1, RHEB, RHOBTB2, RMDN1, ROGDI, RORA, RORB, RTN4IP1, RYR2, RYR3, S100A1, SACS, SAMD12, SAMHD1, SCARB2, SCN10A, SCN11A, SCN1A, SCN1B, SCN2A, SCN2B, SCN3A, SCN4A, SCN4B, SCN5A, SCN8A, SDHB, SDS, SEMA6B, SERPINA1, SERPINI1, SETBP1, SETD1B, SFTPA1, SFTPD, SGCE, SHANK3, SHH, SHOX, SIK1, SLC12A2, SLC12A5, SLC12A6, SLC13A5, SLC16A1, SLC17A5, SLC19A3, SLC1A2, SLC1A3, SLC1A4, SLC20A2, SLC25A12, SLC25A22, SLC25A4, SLC2A1, SLC35A2, SLC35A3, SLC4A3, SLC6A1, SLC6A3, SLC6A4, SLC6A5, SLC6A8, SLC9A6, SMARCA2, SMARCA4, SMARCB1, SMC1A, SMN1, SMS, SNAP25, SNCA, SNRPN, SNX27, SOD1, SOD2, SOX2, SPAST, SPTAN1, SPTBN2, SRI, ST3GAL3, ST3GAL5, ST8SIA2, STAT3, STRADA, STUB1, STX1B, STXBP1, SUCLA2, SUCLG1, SUOX, SV2A, SYN1, SYN2, SYNGAP1, SYNJ1, SYNM, SYP, SZT2, TANC2, TARDBP, TARS2, TBC1D24, TBCK, TBL1XR1, TBP, TBR1, TCF4, TCIRG1, TERT, TF, TFAP4, TIMM50, TLK2, TNF, TOR1A, TOR3A, TP53, TPM3, TPP1, TRAK1, TREM2, TRH, TRIM8, TRIO, TRIT1, TRMT10A, TRMU, TRPM3, TSC1, TSC2, TSEN54, TTR, TUBA1A, TUBB2A, TUBB2B, TUBB3, TUBG1, TWNK, TYMP, UBA5, UBE3A, UCN, UFM1, UGT1A4, UGT1A6, UGT2B7, ULK1, UNC80, VAMP2, VARS1, VARS2, VCP, VIM, VPS13A, VPS53, WARS1, WASF1, WDR26, WDR45, WDR62, WFS1, WWOX, WWP2, YWHAE, YWHAG, ZDHHC9, ZEB2, ZNHIT3

Column: jci-136-198696-s046.xlsx-ST1_Comprehensive_gene_list-Unnamed_6
Genes (1031): AARS1, AARS2, ABAT, ABCA2, ABCC9, ABHD16A, ACBD6, ACOX1, ACTB, ACTG1, ACTL6B, ACY1, ADAM22, ADAR, ADARB1, ADAT3, ADCY5, ADGRG1, ADGRL1, ADNP, ADPRS, ADSL, AFDN, AFF3, AFG2A, AFG2B, AFG3L2, AGA, AGMO, AGO1, AHDC1, AIMP1, AKT1, AKT3, ALDH3A2, ALDH5A1, ALDH7A1, ALG1, ALG11, ALG12, ALG13, ALG14, ALG2, ALG3, ALG6, ALG8, ALG9, ALKBH8, ALPL, AMACR, AMPD2, AMT, ANK2, ANK3, ANKRD11, ANKRD17, ANO4, AP1G1, AP2M1, AP3B2, AP3D1, AP4B1, AP4M1, APC2, ARF1, ARF3, ARFGEF1, ARFGEF2, ARG1, ARHGAP4, ARHGEF9, ARID1A, ARID1B, ARSA, ARV1, ARX, ASAH1, ASH1L, ASNS, ASPA, ASPM, ASTN1, ASXL2, ASXL3, ATAD1, ATN1, ATP13A2, ATP1A1, ATP1A2, ATP1A3, ATP2B1, ATP2B2, ATP5F1A, ATP5F1E, ATP5MC3, ATP5PO, ATP6AP2, ATP6V0A1, ATP6V0A2, ATP6V0C, ATP6V1A, ATP6V1B2, ATP7A, ATRX, AUTS2, B3GALNT2, B4GAT1, BAP1, BAZ2B, BCAS3, BCKDHA, BCKDHB, BCKDK, BCL11A, BCS1L, BICD2, BLTP1, BOLA3, BPTF, BRAF, BRAT1, BSCL2, BSN, BTD, C12orf57, C19orf12, C2orf69, CACNA1A, CACNA1B, CACNA1C, CACNA1D, CACNA1E, CACNA1G, CACNA1I, CACNA2D1, CACNA2D2, CAD, CAMK2A, CAMK2B, CAMSAP1, CAMTA1, CAPRIN1, CAPZA2, CARS2, CASK, CASP2, CC2D2A, CCDC186, CCDC22, CCDC88A, CCDC88C, CCM2, CCND2, CCT3, CCT6A, CCT8, CDC42BPB, CDK13, CDK19, CDK5, CDKL5, CELF2, CENPF, CEP85L, CERS1, CERT1, CHD1, CHD2, CHD3, CHD4, CHD5, CHKA, CHRNA2, CHRNA4, CHRNB2, CIC, CLCN3, CLCN4, CLCN6, CLDN5, CLN3, CLN5, CLN6, CLN8, CLPB, CLTC, CNKSR2, CNNM2, CNOT9, CNPY3, CNTNAP1, CNTNAP2, COG4, COG6, COG7, COG8, COL18A1, COL3A1, COL4A1, COL4A2, COQ2, COQ4, COQ6, COQ8A, COQ9, COX10, COX15, CP, CPLX1, CPSF3, CPT2, CRADD, CREBBP, CRELD1, CRPPA, CSF1R, CSNK1E, CSNK2A1, CSNK2B, CSTA, CSTB, CTNNA2, CTSD, CTSF, CTU2, CUL3, CUL4B, CUX2, CWF19L1, CYFIP2, CYP27A1, D2HGDH, DAG1, DBT, DCHS1, DCX, DDC, DDX39B, DDX3X, DDX53, DEAF1, DEGS1, DENND5A, DENND5B, DEPDC5, DHCR24, DHDDS, DHFR, DHPS, DHX16, DHX30, DHX9, DIAPH1, DLG4, DLL1, DMRTA2, DMXL2, DNAH14, DNAJC5, DNAJC6, DNM1, DNM1L, DNMT3A, DOCK7, DOHH, DOLK, DPAGT1, DPM1, DPM2, DPM3, DPYD, DROSHA, DYNC1H1, DYNC2H1, DYRK1A, EARS2, ECHS1, ECM1, EED, EEF1A2, EEF1B2, EFTUD2, EHMT1, EIF2AK2, EIF2B1, EIF2B2, EIF2B3, EIF2B4, EIF2B5, EIF2S3, EIF3F, EIF4A2, ELOVL4, EMC1, EMC10, EML1, EOMES, EP400, EPB41L3, EPG5, EPM2A, ERMARD, ESAM, ETHE1, EXOC7, EXOSC3, EXT2, FA2H, FAM177A1, FAR1, FARS2, FASTKD2, FBXL4, FBXO11, FBXO28, FBXW7, FCSK, FDFT1, FGF12, FGF13, FGFR3, FH, FIG4, FKRP, FKTN, FLNA, FLVCR1, FOLR1, FOXG1, FOXP1, FOXRED1, FRA10AC1, FRMD5, FRRS1L, FUCA1, FUT8, FZR1, GABBR2, GABRA1, GABRA2, GABRA3, GABRA4, GABRA5, GABRB1, GABRB2, GABRB3, GABRD, GABRG2, GAD1, GALC, GALNT2, GAMT, GATAD2B, GATM, GBA1, GCDH, GCH1, GCSH, GFAP, GFM1, GLB1, GLDC, GLI3, GLS, GLUD1, GLUL, GLYCTK, GM2A, GMPPA, GMPPB, GNAI1, GNAO1, GNB1, GNB5, GOSR2, GOT2, GPAA1, GPHN, GPSM2, GPT2, GRIA1, GRIA2, GRIA3, GRIA4, GRIK2, GRIN1, GRIN2A, GRIN2B, GRIN2D, GRM7, GRN, GSS, GTF3C3, GTPBP2, GTPBP3, H3-3A, H3-3B, HACE1, HAX1, HCCS, HCFC1, HCN1, HCN2, HDAC3, HDAC8, HECTD1, HECW2, HEPACAM, HERC2, HEXA, HEXB, HID1, HIVEP2, HK1, HLCS, HMGCL, HNRNPH1, HNRNPH2, HNRNPK, HNRNPR, HNRNPU, HOXA1, HPDL, HPRT1, HRAS, HSD17B4, HSPD1, HTRA2, HTT, IARS2, IBA57, IDH2, IER3IP1, IFIH1, IKBKG, INTS11, INTS8, IQSEC2, IRF2BPL, ISCA1, ITGB4, ITPA, JARID2, JMJD1C, KANSL1, KARS1, KAT5, KAT6A, KAT8, KATNB1, KCNA1, KCNA2, KCNA3, KCNA6, KCNB1, KCNB2, KCNC1, KCNC2, KCND1, KCND2, KCND3, KCNH1, KCNH5, KCNH7, KCNJ10, KCNJ11, KCNK4, KCNMA1, KCNN2, KCNQ2, KCNQ3, KCNQ5, KCNT1, KCNT2, KCTD3, KCTD7, KDM2B, KDM4B, KDM5A, KDM5C, KDM6A, KICS2, KIF1A, KIF2A, KIF5A, KIF5B, KIF5C, KIFBP, KLHL20, KMT2A, KMT2B, KMT2C, KMT2D, KMT2E, KMT5B, KPTN, KRIT1, L2HGDH, LAMA2, LAMC3, LARGE1, LARS1, LGI1, LIAS, LIG3, LIPT2, LMBRD2, LMNB2, LMX1B, LNPK, LRBA, LRPPRC, LRRC7, LSS, LYST, MACF1, MADD, MAF, MANBA, MAP1B, MAP2K1, MAP2K2, MARCHF6, MARK2, MAST1, MAST3, MAST4, MBD5, MBOAT7, MCM3AP, MCPH1, MDH1, MDH2, MECP2, MED11, MED12, MED13L, MED17, MED23, MED27, MEF2C, MFF, MFSD8, MINPP1, MLC1, MMACHC, MMADHC, MOCS1, MOCS2, MOGS, MPDU1, MSL2, MTHFR, MTHFS, MTOR, MTR, MYCBP2, MYT1L, NAA10, NAA15, NACC1, NAGLU, NALCN, NAPB, NARS1, NARS2, NAXE, NBEA, NCDN, NCKAP1, NDE1, NDP, NDST1, NDUFA1, NDUFA10, NDUFA11, NDUFA13, NDUFA2, NDUFA6, NDUFAF2, NDUFAF3, NDUFAF4, NDUFAF5, NDUFS1, NDUFS2, NDUFS4, NDUFS6, NDUFS7, NDUFS8, NDUFV1, NECAP1, NEDD4L, NEU1, NEUROD2, NEXMIF, NF1, NGLY1, NHLRC1, NHLRC2, NOVA2, NPC1, NPC2, NPRL2, NPRL3, NR2F1, NR4A2, NRAS, NRROS, NRXN1, NSD1, NSDHL, NSF, NSRP1, NTRK2, NUBPL, NUP214, NUS1, OCLN, OCRL, OFD1, OGDHL, OPHN1, OSGEP, OTUD5, OTUD6B, OTX2, OXR1, P4HTM, PACS1, PACS2, PAFAH1B1, PAH, PAK1, PAK2, PAK3, PANK2, PARP6, PARS2, PAX6, PCCA, PCCB, PCDH12, PCDH19, PCDHGC4, PCLO, PCYT2, PDCD10, PDE2A, PDHA1, PDHX, PDSS2, PET100, PEX1, PEX10, PEX12, PEX13, PEX19, PEX2, PEX26, PEX3, PEX5, PEX6, PEX7, PGAP2, PGAP3, PGK1, PHACTR1, PHF21A, PHF6, PHGDH, PI4K2A, PIDD1, PIGA, PIGB, PIGC, PIGF, PIGG, PIGH, PIGK, PIGL, PIGM, PIGN, PIGO, PIGP, PIGQ, PIGS, PIGT, PIGU, PIGV, PIGW, PIK3C2B, PIK3CA, PIK3R2, PINK1, PIP5K1C, PLA2G6, PLAA, PLCB1, PLK1, PLP1, PLPBP, PLXNA1, PLXNC1, PMM2, PMPCB, PNKP, PNPLA8, PNPO, PNPT1, POGZ, POLG, POLG2, POLR1A, POLR3B, POMGNT1, POMGNT2, POMK, POMT1, POMT2, POU3F3, PPFIA3, PPFIBP1, PPIL1, PPP2CA, PPP2R1A, PPP2R5C, PPP2R5D, PPP3CA, PPT1, PRDM8, PRIMA1, PRMT7, PRNP, PRODH, PRPF8, PRRT2, PRUNE1, PSAP, PSAT1, PSPH, PTBP1, PTCH1, PTEN, PTF1A, PTPMT1, PTPN23, PTS, PUF60, PUM1, PURA, PUS3, QARS1, QDPR, RAB11A, RAB11B, RAB18, RAB39B, RAB3GAP1, RAB3GAP2, RAB5C, RABGAP1, RAC3, RAI1, RALA, RALGAPA1, RANBP2, RAPGEF2, RARS2, RBL2, RELN, RERE, RFT1, RFX3, RHOBTB2, RMND1, RNASEH2A, RNASEH2B, RNASEH2C, RNASET2, RNF113A, RNF13, ROGDI, RORA, RORB, RPH3A, RPIA, RPS6KA3, RRM2B, RTN4IP1, RTTN, RUSC2, RXYLT1, RYR3, SACS, SAMD12, SAMHD1, SATB1, SATB2, SCAF4, SCAMP5, SCARB2, SCN10A, SCN1A, SCN1B, SCN2A, SCN3A, SCN8A, SCO1, SCO2, SDHA, SEMA6B, SEPSECS, SERAC1, SERPINI1, SETBP1, SETD1A, SETD1B, SETD5, SGSH, SHANK3, SHH, SIK1, SIX3, SLC12A5, SLC13A5, SLC16A2, SLC19A3, SLC1A2, SLC1A4, SLC22A5, SLC25A1, SLC25A12, SLC25A22, SLC2A1, SLC32A1, SLC35A1, SLC35A2, SLC35A3, SLC38A3, SLC39A8, SLC45A1, SLC46A1, SLC4A10, SLC5A6, SLC6A1, SLC6A8, SLC7A6OS, SLC9A6, SMARCA2, SMARCA4, SMARCB1, SMARCC2, SMARCE1, SMC1A, SMS, SNAP25, SNAP29, SNF8, SNIP1, SNX27, SON, SOX11, SOX2, SP9, SPOUT1, SPR, SPTAN1, SPTBN1, SPTBN4, SRCAP, ST3GAL3, ST3GAL5, STAG1, STAMBP, STARD7, STEEP1, STRADA, STX1A, STX1B, STXBP1, SUCLA2, SUCLG1, SUMF1, SUOX, SURF1, SYN1, SYNE1, SYNGAP1, SYNJ1, SYT1, SZT2, TAF1C, TAF8, TANC2, TANGO2, TAOK1, TARS2, TBC1D20, TBC1D24, TBC1D2B, TBCD, TBCK, TBL1XR1, TBX19, TCEAL1, TCF4, TCP1, TDP2, TELO2, TET3, TFE3, TGIF1, THG1L, THOC2, TIAM1, TIMM50, TK2, TLK2, TMEM106B, TMEM222, TMEM63B, TMEM70, TMTC3, TMX2, TNK2, TNPO2, TNRC6A, TPK1, TPP1, TRA2B, TRAF7, TRAK1, TRAPPC10, TRAPPC11, TRAPPC12, TRAPPC4, TRAPPC6B, TREM2, TREX1, TRIM8, TRIO, TRIP12, TRIT1, TRMT1, TRMT10A, TRPM3, TRPM6, TRRAP, TSC1, TSC2, TSEN15, TSEN2, TSEN34, TSEN54, TSFM, TSPYL1, TTC5, TUBA1A, TUBA8, TUBB, TUBB2A, TUBB2B, TUBB3, TUBB4A, TUBG1, TUBGCP2, TUBGCP6, TWNK, U2AF2, UBA5, UBAP2L, UBE2A, UBE3A, UBR5, UBR7, UBTF, UFC1, UFM1, UFSP2, UGDH, UGGT1, UGP2, UMPS, UNC13A, UNC79, UNC80, UPF3B, USP18, USP9X, VAMP2, VARS1, VARS2, VLDLR, VPS11, VPS13A, VPS13D, VPS4A, WAC, WARS2, WASF1, WASHC4, WDFY3, WDR26, WDR37, WDR45, WDR45B, WDR5, WDR62, WDR73, WNK3, WWOX, XPR1, YEATS2, YIF1B, YIPF5, YWHAE, YWHAG, ZBTB18, ZC4H2, ZDHHC9, ZEB2, ZIC2, ZMIZ1, ZMYND11, ZMYND8, ZNF142, ZNF148, ZNF335, ZNF526, ZNHIT3, ZSWIM6

Column: jci-136-198696-s046.xlsx-ST3_Individuals-Unnamed_1
Genes (22): ABCA1, AGAP1, AHI1, AHSG, ANTXR1, BCS1L, COQ8A, COX15, CPT2, CTNNA1, DYRK1A, FANCL, IFI30, MACF1, PCK2, RRM2B, SDHA, SPTBN4, TESK2, TTN, VPS13A, VPS13B

Column: jci-136-198696-s046.xlsx-ST8_Gene_list-Supplemental_Table_8_List_of_genes_that_involve_in_the_regulation_of_actin_mitochondria_and_glutamate
Genes (210): AARS2, ABAT, ABCA1, ABCC9, ACTB, ACTG1, ADAR, AFG3L2, AGAP1, AHI1, AHSG, ALDH5A1, AMACR, AMT, ANK2, ANTXR1, APC2, ATAD1, ATP5F1A, ATP5F1E, ATP5MC3, ATP5PO, AUTS2, BCAS3, BCKDHA, BCKDK, BCS1L, BLTP1, BOLA3, BRCA2, C19orf12, C2orf69, CAMK2A, CAMK2B, CAPZA2, CARS2, CCDC88A, CDC42BPB, CLN8, CLPB, COQ2, COQ4, COQ6, COQ8A, COQ9, COX10, COX15, CPT2, CTNNA1, CTNNA2, CYP27A1, D2HGDH, DAG1, DBT, DEGS1, DHFR, DIAPH1, DNAJC5, DYRK1A, EARS2, ECHS1, EPB41L3, FANCL, FASTKD2, FLNA, FLVCR1, FOXRED1, FRRS1L, GAD1, GATM, GCDH, GCSH, GFM1, GLDC, GLS, GLUD1, GLUL, GOT2, GPAA1, GPT2, GRIA1, GRIA2, GRIA3, GRIA4, GRIK2, GRIN1, GRIN2A, GRIN2B, GRIN2D, GRM7, GSS, HAX1, HCCS, HK1, HMGCL, HPDL, IARS2, IBA57, IDH2, IFI30, IQSEC2, ISCA1, KCNQ3, KIFBP, KLHL20, KPTN, L2HGDH, LGI1, LIAS, LIPT2, LRPPRC, MACF1, MAP1B, MARK2, MFF, MFSD8, MOCS1, MT-ATP6, MT-ND3, NARS2, NCDN, NCKAP1, NDUFA1, NDUFA10, NDUFA11, NDUFA2, NDUFA6, NDUFAF2, NDUFAF4, NDUFAF5, NDUFS1, NDUFS2, NDUFS4, NDUFS6, NDUFS7, NDUFS8, NDUFV1, NF1, NUBPL, OGDHL, OPHN1, PACS2, PAFAH1B1, PAK1, PARS2, PCCA, PCCB, PCK2, PCLO, PDHX, PDSS2, PET100, PHACTR1, PI4K2A, PIK3CA, PIP5K1C, PMPCB, PNPLA8, PNPO, POLG, POLG2, PRNP, PRODH, PTS, RAC3, RALA, RARS2, RHOBTB2, RMND1, RPIA, RRM2B, RTN4IP1, SCO1, SCO2, SDHA, SERAC1, SHANK3, SLC1A2, SLC25A1, SLC25A12, SLC25A22, SLC38A3, SLC9A6, SPTAN1, SPTBN1, SPTBN4, SUCLA2, SUCLG1, SUOX, SURF1, SYN1, SYNE1, TARS2, TBCK, TESK2, THG1L, TK2, TMEM70, TMX2, TRIT1, TSC1, TSFM, TTN, TWNK, VARS2, VPS13A, VPS13B, VPS13D, WARS2, WASF1
